Paper: PMC10117163 (part 1 of 3)
Source: Rummagene, which extracts columns of genes from supplementary tables. Genes are given as human symbols even where the study used another organism, and not in the table's order.

Column: supplemental_table10_ddac254.xlsx-Sheet_1-geneSymbol; supplemental_table10_ddac254.xlsx-Sheet_1-GeneID
Caption: several events used to derive [MBNL]inferred (28) (Fig. 6D and Supplementary Material, Fig. S7, **Supplementary Material, Table S10**)  Click here for additional data file
Genes (71): ABLIM1 ALPK3 ANK3 AP1B1 AP2A1 ARFGAP2 BIN1 CACNA2D1 CAMK2B CAMK2G CARM1 CHFR CLASP1 CLCN1 COPZ2 DIAPH1 DNM2 DTNA EXOC7 FBXO31 G6PC3 GRIP2 GTF3A INSR KIAA1191 KIF13A LAMA2 LDB3 MACF1 MAN2A2 MAP4K4 MAPT MBD1 MBNL1 MBNL2 MFF MGRN1 MXRA7 MYBPC1 MYCBP2 MYH11 NDUFV3 NEB NFIX NUMA1 OBSCN OPA1 PCYT2 PDLIM7 PHKA2 PPHLN1 RALGAPA2 RAPGEF1 RYR1 SCRIB SEMA6C SMARCA2 SMYD1 SORBS1 STK40 SUN1 TACC2 TJAP1 TMEM63B TNNT3 TRIM55 TTN TXNL4A UBE2D3 USP54 WNK1

Column: supplemental_table5_ddac254.xlsx-SE-geneSymbol
Caption: adult-onset DM1 when compared to their associated, age-matched unaffected population (Supplementary Material, Fig. S1A, **Supplementary Material, Table S5**)  Click here for additional data file
Genes (961): AAAS ABCA10 ABCA5 ABCB4 ABCC1 ABCC9 ABCD3 ABCD4 ABHD18 ABI2 ABLIM1 ABLIM2 ABLIM3 ABRAXAS1 ACACA ACAD10 ACCS ACIN1 ACOT9 ACOX1 ACSF2 ACSF3 ACSL3 ACSS3 ACTN4 ACTR3B ACYP1 ADAM15 ADAM23 ADAMTSL5 ADD1 ADGRD1 ADGRE5 ADGRG1 ADIPOR1 AFDN AGAP3 AGPAT5 AGRN AHDC1 AHI1 AIFM1 AK2 AKAP11 AKAP13 AKAP8 AKR1E2 AKT1 AKT2 ALDH3A2 ALDOA ALG11 ALKBH2 ALKBH8 ALPK3 AMY2B ANAPC16 ANAPC4 ANGEL2 ANK1 ANK2 ANK3 ANKAR ANKRD10 ANKRD23 ANKS1A AP1B1 AP1G1 AP2A1 APIP APLP2 AQP7 ARFGAP1 ARFGAP2 ARHGAP17 ARHGAP21 ARHGAP44 ARHGEF1 ARHGEF10L ARHGEF11 ARHGEF40 ARHGEF7 ARID1B ARMC8 ARRB1 ART3 ARVCF ASB10 ASB15 ASB18 ASB8 ASPH ASS1 ATAD3B ATG9A ATP11A ATP11B ATP1B3 ATP2A1 ATP2B2 ATP2B4 ATP6V1H ATXN3 BBX BCAS3 BCL7B BCLAF3 BEST3 BET1 BIN1 BKGD BLOC1S6 BLTP1 BLTP2 BLZF1 BMP5 BMPR1B BPTF BRD10 BRPF3 C19orf12 C1orf52 C2CD5 C3orf18 C9orf78 CAB39L CACNA1S CACNA2D1 CACNA2D3 CAD CALD1 CALU CAMK2A CAMK2B CAMK2D CAMK2G CAMLG CAMSAP1 CAPN15 CAPN7 CAPS2 CAPZB CARF CARM1 CARS2 CASP3 CBLB CBY1 CCDC18 CCDC186 CCDC77 CCDC88A CCDC92 CCM2 CCNL2 CCPG1 CD36 CD40 CD99 CD99L2 CDC42BPA CDC42BPB CDIN1 CDK15 CDK5RAP1 CDK5RAP2 CECR2 CELF1 CENPX CEP164 CEP192 CEP57L1 CEPT1 CERS5 CFL2 CFLAR CHD1L CHD2 CHD3 CHFR CHRND CIPC CIZ1 CLASP1 CLASP2 CLCN1 CLDN12 CLEC2B CLIP1 CLK1 CLK3 CLK4 CLN6 CLTC CLTCL1 CMC1 CNPY3 CNTNAP3B COA1 COA8 COBLL1 COPS5 COPZ2 COX20 CREBBP CRTC1 CRTC2 CSDE1 CSNK1D CSNK2A1 CSTF2 CTC1 CTNNB1 CYB5R4 CYRIB CYTH1 DBN1 DCAF6 DCAF8 DCBLD2 DCTD DDHD1 DDR1 DENND4C DESI2 DGKH DGLUCY DHX30 DHX35 DHX40 DIAPH1 DIAPH2 DICER1 DIP2A DIP2C DLG1 DMD DMRT2 DMTF1 DMXL1 DNAAF9 DNAJB4 DNAJC16 DNAJC27 DNM1L DNM2 DOCK9 DOP1A DPH7 DPY19L4 DROSHA DTNA DTWD1 DUS2 DYNC1I1 DYRK1A DZIP1 EAF1 EBPL EEF1D EEF2K EEF2KMT EGF EHBP1 EI24 EIF2D EIF3M EIF4E2 EIF4G1 ELF2 ELK1 ELMOD3 ELOVL5 EMC10 EMSY ENAH ENO3 ENOSF1 EPB41 EPN1 EPN2 ERC1 ERRFI1 ESCO1 EVA1C EXOC7 EXOSC9 EYA1 FAM120A FAM135A FAM149A FAM228B FAM3A FANCM FASTKD1 FASTKD4 FAT1 FBXO31 FBXW11 FCGRT FDPS FEZ2 FGD4 FGFR1 FGGY FHIP2B FHOD3 FILIP1 FLNB FLYWCH1 FMNL1 FNBP1 FNBP4 FNDC4 FOXJ3 FOXP1 FRY FRYL FSD1L FUBP1 G6PC3 GAB1 GABPB2 GAK GAPVD1 GARNL3 GET1-SH3BGR GFPT1 GGA3 GGT7 GIN1 GLS GNAS GOLGA4 GON4L GORASP2 GOSR2 GPATCH4 GPCPD1 GRAMD2B GRB10 GRIP2 GSN GTF2I GTF3A GUK1 GULP1 GYG1 HCFC1R1 HCFC2 HDIP1 HECTD1 HES4 HFM1 HJV HMBOX1 HMGN1 HMGXB4 HNRNPAB HNRNPM HOOK3 HP1BP3 HSCB HSF2 HUWE1 HYCC2 ICE2 ICMT IFFO2 IFI44 IFT122 IFT38 IKZF2 IL17D IL32 ILF3 IMMT IMPDH2 INF2 INO80E INPP5B INPP5F INPP5K INSR INTS10 INTS8 IQGAP1 IQSEC1 ISOC2 ITGA7 ITGB1BP2 IWS1 JAG2 KANSL1 KANSL2 KAT7 KATNAL1 KAZALD1 KBTBD12 KCNMA1 KCNQ5 KCNT1 KCTD20 KCTD9 KDM4B KDM4C KIAA0513 KIAA1191 KIAA1217 KIDINS220 KIF13A KIF1B KLC1 KLHL2 KLHL20 KLHL23 KLHL3 KMT2C KPNA1 KSR1 KTN1 LAMA2 LARP4 LARP4B LDB2 LDB3 LIMA1 LIMCH1 LIPE LMCD1 LONRF3 LPCAT4 LPIN1 LRCH3 LRIG3 LRP12 LRRC8B LRRFIP1 LRRFIP2 LTAP1 LTO1 LYPLAL1 LYRM1 LYSMD4 LZTFL1 MACF1 MADD MAGI1 MALT1 MAN2A2 MAP2 MAP2K7 MAP3K4 MAP4 MAP4K4 MAPK12 MAPK8IP3 MAPKAP1 MAPKAPK5 MAPT MARK2 MATR3 MAX MBD1 MBD5 MBNL1 MBNL2 MBOAT1 MBP MCCC2 MCM9 MDM4 MEAF6 MEAK7 MECP2 MEF2C METTL15 METTL22 METTL23 METTL25 METTL25B METTL2B MFF MGRN1 MIA2 MICAL3 MICU1 MINDY3 MKKS MLF1 MLH3 MLIP MLLT6 MPHOSPH9 MPRIP MROH1 MROH8 MRPL55 MSANTD3 MSI2 MTCL1 MTDH MTERF4 MTFR1 MTHFD2L MTIF3 MTRR MTSS1 MX1 MXI1 MXRA7 MYBPC1 MYCBP2 MYH10 MYH11 MYH14 MYL12A MYL2 MYL5 MYO18A MYO19 MYO1B MYO9A MYOM1 MYOT MYPN MYSM1 NAA16 NADK2 NAP1L1 NAP1L4 NASP NAV2 NCAM1 NCAPD3 NCOA2 NCOR2 NDC1 NDUFC1 NDUFV3 NEB NEDD4L NEK10 NEXN NF1 NFASC NFAT5 NFATC3 NFE2L1 NFIA NFIB NFIX NIN NIPA2 NISCH NOL10 NOL3 NPNT NRAP NRDE2 NSFL1C NSMCE2 NSRP1 NTAN1 NUBP2 NUDT13 NUMA1 OBSCN OBSL1 OCRL OPA1 OSBPL2 OSBPL6 OSBPL9 PABIR2 PABPC4 PACRGL PACSIN2 PACSIN3 PALLD PANK1 PARD3 PARVB PATJ PATZ1 PCMTD1 PCNX1 PCYT2 PDE2A PDE4DIP PDLIM3 PDLIM5 PDLIM7 PDP1 PDPR PEX1 PEX2 PFKFB1 PFKFB3 PGPEP1L PHF1 PHF21A PHKA1 PHKA2 PHKB PHLDB1 PHLDB2 PHOSPHO1 PHTF2 PHYHD1 PHYKPL PI4KB PICALM PIGX PIKFYVE PILRB PIP5K1A PITPNM2 PKM PKP4 PLA2G6 PLAGL1 PLD3 PLPP1 PLSCR1 PMS1 PNPLA8 POLDIP3 POLE POLL PPA2 PPARA PPCDC PPFIA1 PPFIBP1 PPHLN1 PPIL3 PPIP5K1 PPM1A PPM1K PPP1R12A PPP1R12B PPP1R9A PPP2R3C PPP3CB PPP3CC PPP6R3 PREPL PRKAB2 PRKAG1 PROSER1 PRPF40A PRRC2B PSME3IP1 PTCH1 PTPN4 PTPRG PTPRK PTPRM PTPRS PXN R3HCC1L R3HDM1 R3HDM2 RAB11FIP5 RAB30 RAB6A RABGAP1 RALGAPA2 RAPGEF1 RAPH1 RBFOX1 RBIS RBSN RECK REPS1 RHNO1 RHOT1 RIDA RILPL1 RNASEH2B RNF14 RNF146 RNF181 RNF19A RNF34 RNF7 RNPS1 ROBO1 ROCK1 RPP38 RPRD2 RPS24 RPS6KB1 RREB1 RRP8 RUBCN RUFY3 RUNX1 RWDD1 RYR1 RYR3 SAMD4A SCRIB SEC11A SEC16B SEC24B SEC24C SEC31A SEC31B SECISBP2 SELENON SEMA4D SEMA6C SENP5 SEPTIN11 SEPTIN2 SETD4 SETD5 SFXN2 SGSM2 SHF SIDT2 SIPA1L1 SIRT2 SKA2 SLAIN1 SLAIN2 SLC12A2 SLC12A7 SLC15A4 SLC22A5 SLC25A13 SLC25A17 SLC25A33 SLC29A1 SLC2A11 SLC2A8 SLC35B3 SLC35F5 SLC36A2 SLC38A6 SLC41A3 SLC44A2 SLC47A1 SLC4A7 SLC50A1 SLC66A2 SLC8A3 SLC9A7 SLFN11 SLIT2 SLK SLMAP SMARCA2 SMARCA4 SMG5 SMG7 SMPDL3A SMYD1 SNAPC5 SNX1 SNX14 SOCS7 SORBS1 SORBS2 SOS1 SP110 SP140L SPAG9 SPATS2 SPATS2L SPEG SPOP SPTAN1 SRCAP SRGAP3 SRRM2 SSBP3 SSH1 SSH2 ST3GAL2 ST3GAL3 ST6GALNAC2 ST7 STAC3 STAG2 STAU2 STING1 STK40 STRN4 STYXL1 SUGP2 SUN1 SUPT20H SVIL SYNE1 SYNJ1 SYNRG SYPL2 TAB2 TACC2 TAF12 TAPT1 TARBP1 TARS2 TASOR2 TBC1D14 TBC1D15 TBC1D23 TBC1D24 TBC1D25 TBC1D4 TBC1D5 TBCE TEAD3 TECR TENT2 TEP1 TFDP1 THAP6 THBS3 THOC5 THRB THTPA TIAL1 TINF2 TJAP1 TLE4 TM2D1 TMC6 TMCC1 TMEM11 TMEM126A TMEM126B TMEM165 TMEM167B TMEM218 TMEM245 TMEM260 TMEM63B TMEM70 TMEM94 TMOD4 TMTC1 TMTC4 TNIK TNK2 TNNT1 TNNT3 TNRC6A TOM1L2 TPD52L1 TPD52L2 TRA2A TRAPPC10 TRDN TRIM16 TRIM55 TRMT1 TRMT11 TRMT2A TRNT1 TRO TRPC1 TSC2 TSC22D2 TTC13 TTC17 TTC7B TTN TUG1 TUT4 TXNL1 TXNL4A TXNRD1 TYW1B UBE2D3 UBR4 UBXN2A UCKL1 UMAD1 UNC13B UPF3A USP10 USP25 USP47 USP54 VEGFA VPS13D VPS26C VPS39 VPS72 WARS1 WASHC2A WASHC2C WDR11 WDR20 WDR27 WDR45 WDR53 WDR59 WDR89 WDSUB1 WNK1 WNK2 XAF1 XIAP XPNPEP3 XPO4 XPO6 XPR1 XRRA1 YBX3 YEATS2 YTHDC2 YTHDF3 YWHAB YWHAE ZBTB20 ZC3H11A ZCCHC10 ZCCHC9 ZDHHC16 ZFAND4 ZFAT ZFYVE21 ZMIZ1 ZMYND11 ZNF138 ZNF195 ZNF232 ZNF25 ZNF274 ZNF280D ZNF287 ZNF3 ZNF322 ZNF383 ZNF385D ZNF43 ZNF438 ZNF468 ZNF517 ZNF519 ZNF532 ZNF566 ZNF569 ZNF592 ZNF611 ZNF664 ZNF678 ZNF7 ZNF707 ZNF772 ZNF780B ZNF875 ZNF91 ZNG1A ZNG1B ZSCAN32

Column: supplemental_table5_ddac254.xlsx-SE-GeneID
Caption: adult-onset DM1 when compared to their associated, age-matched unaffected population (Supplementary Material, Fig. S1A, **Supplementary Material, Table S5**)  Click here for additional data file
Genes (959): AAAS ABCA10 ABCA5 ABCB4 ABCC1 ABCC9 ABCD3 ABCD4 ABHD18 ABI2 ABLIM1 ABLIM2 ABLIM3 ABRAXAS1 ACACA ACAD10 ACCS ACIN1 ACOT9 ACOX1 ACSF2 ACSF3 ACSL3 ACSS3 ACTN4 ACTR3B ACYP1 ADAM15 ADAM23 ADAMTSL5 ADD1 ADGRD1 ADGRE5 ADGRG1 ADIPOR1 AFDN AGAP3 AGPAT5 AGRN AHDC1 AHI1 AIFM1 AK2 AKAP11 AKAP13 AKAP8 AKR1E2 AKT1 AKT2 ALDH3A2 ALDOA ALG11 ALKBH2 ALKBH8 ALPK3 AMY2B ANAPC16 ANAPC4 ANGEL2 ANK1 ANK2 ANK3 ANKAR ANKRD10 ANKRD23 ANKS1A AP1B1 AP1G1 AP2A1 APIP APLP2 AQP7 ARFGAP1 ARFGAP2 ARHGAP17 ARHGAP21 ARHGAP44 ARHGEF1 ARHGEF10L ARHGEF11 ARHGEF40 ARHGEF7 ARID1B ARMC8 ARRB1 ART3 ARVCF ASB10 ASB15 ASB18 ASB8 ASPH ASS1 ATAD3B ATG9A ATP11A ATP11B ATP1B3 ATP2A1 ATP2B2 ATP2B4 ATP6V1H ATXN3 BBX BCAS3 BCL7B BCLAF3 BEST3 BET1 BIN1 BKGD BLOC1S6 BLTP1 BLTP2 BLZF1 BMP5 BMPR1B BPTF BRD10 BRPF3 C19orf12 C1orf52 C2CD5 C3orf18 C9orf78 CAB39L CACNA1S CACNA2D1 CACNA2D3 CAD CALD1 CALU CAMK2A CAMK2B CAMK2D CAMK2G CAMLG CAMSAP1 CAPN15 CAPN7 CAPS2 CAPZB CARF CARM1 CARS2 CASP3 CBLB CBY1 CCDC18 CCDC186 CCDC77 CCDC88A CCDC92 CCM2 CCNL2 CCPG1 CD36 CD40 CD99 CD99L2 CDC42BPA CDC42BPB CDIN1 CDK15 CDK5RAP1 CDK5RAP2 CECR2 CELF1 CENPX CEP164 CEP192 CEP57L1 CEPT1 CERS5 CFL2 CFLAR CHD1L CHD2 CHD3 CHFR CHRND CIPC CIZ1 CLASP1 CLASP2 CLCN1 CLDN12 CLEC2B CLIP1 CLK1 CLK3 CLK4 CLN6 CLTC CLTCL1 CMC1 CNPY3 CNTNAP3B COA1 COA8 COBLL1 COPS5 COPZ2 COX20 CREBBP CRTC1 CRTC2 CSDE1 CSNK1D CSNK2A1 CSTF2 CTC1 CTNNB1 CYB5R4 CYRIB CYTH1 DBN1 DCAF6 DCAF8 DCBLD2 DCTD DDHD1 DDR1 DENND4C DESI2 DGKH DGLUCY DHX30 DHX35 DHX40 DIAPH1 DIAPH2 DICER1 DIP2A DIP2C DLG1 DMD DMRT2 DMTF1 DMXL1 DNAAF9 DNAJB4 DNAJC16 DNAJC27 DNM1L DNM2 DOCK9 DOP1A DPH7 DPY19L4 DROSHA DTNA DTWD1 DUS2 DYNC1I1 DYRK1A DZIP1 EAF1 EBPL EEF1D EEF2K EEF2KMT EGF EHBP1 EI24 EIF2D EIF3M EIF4E2 EIF4G1 ELF2 ELK1 ELMOD3 ELOVL5 EMC10 EMSY ENAH ENO3 ENOSF1 EPB41 EPN1 EPN2 ERC1 ERRFI1 ESCO1 EVA1C EXOC7 EXOSC9 EYA1 FAM120A FAM135A FAM149A FAM228B FAM3A FANCM FASTKD1 FASTKD4 FAT1 FBXO31 FBXW11 FCGRT FDPS FEZ2 FGD4 FGFR1 FGGY FHIP2B FHOD3 FILIP1 FLNB FLYWCH1 FMNL1 FNBP1 FNBP4 FNDC4 FOXJ3 FOXP1 FRY FRYL FSD1L FUBP1 G6PC3 GAB1 GABPB2 GAK GAPVD1 GARNL3 GET1-SH3BGR GFPT1 GGA3 GGT7 GIN1 GLS GNAS GOLGA4 GON4L GORASP2 GOSR2 GPATCH4 GPCPD1 GRAMD2B GRB10 GRIP2 GSN GTF2I GTF3A GUK1 GULP1 GYG1 HCFC1R1 HCFC2 HDIP1 HECTD1 HES4 HFM1 HJV HMBOX1 HMGN1 HMGXB4 HNRNPAB HNRNPM HOOK3 HP1BP3 HSCB HSF2 HUWE1 HYCC2 ICE2 ICMT IFFO2 IFI44 IFT122 IFT38 IKZF2 IL17D IL32 ILF3 IMMT IMPDH2 INF2 INO80E INPP5B INPP5F INPP5K INSR INTS10 INTS8 IQGAP1 IQSEC1 ISOC2 ITGA7 ITGB1BP2 IWS1 JAG2 KANSL1 KANSL2 KAT7 KATNAL1 KAZALD1 KBTBD12 KCNMA1 KCNQ5 KCNT1 KCTD20 KCTD9 KDM4B KDM4C KIAA0513 KIAA1191 KIAA1217 KIDINS220 KIF13A KIF1B KLC1 KLHL2 KLHL20 KLHL3 KMT2C KPNA1 KSR1 KTN1 LAMA2 LARP4 LARP4B LDB2 LDB3 LIMA1 LIMCH1 LIPE LMCD1 LONRF3 LPCAT4 LPIN1 LRCH3 LRIG3 LRP12 LRRC8B LRRFIP1 LRRFIP2 LTAP1 LTO1 LYPLAL1 LYRM1 LYSMD4 LZTFL1 MACF1 MADD MAGI1 MALT1 MAN2A2 MAP2 MAP2K7 MAP3K4 MAP4 MAP4K4 MAPK12 MAPK8IP3 MAPKAP1 MAPKAPK5 MAPT MARK2 MAX MBD1 MBD5 MBNL1 MBNL2 MBOAT1 MBP MCCC2 MCM9 MDM4 MEAF6 MEAK7 MECP2 MEF2C METTL15 METTL22 METTL23 METTL25 METTL25B METTL2B MFF MGRN1 MIA2 MICAL3 MICU1 MINDY3 MKKS MLF1 MLH3 MLIP MLLT6 MPHOSPH9 MPRIP MROH1 MROH8 MRPL55 MSANTD3 MSI2 MTCL1 MTDH MTERF4 MTFR1 MTHFD2L MTIF3 MTRR MTSS1 MX1 MXI1 MXRA7 MYBPC1 MYCBP2 MYH10 MYH11 MYH14 MYL12A MYL2 MYL5 MYO18A MYO19 MYO1B MYO9A MYOM1 MYOT MYPN MYSM1 NAA16 NADK2 NAP1L1 NAP1L4 NASP NAV2 NCAM1 NCAPD3 NCOA2 NCOR2 NDC1 NDUFC1 NDUFV3 NEB NEDD4L NEK10 NEXN NF1 NFASC NFAT5 NFATC3 NFE2L1 NFIA NFIB NFIX NIN NIPA2 NISCH NOL10 NOL3 NPNT NRAP NRDE2 NSFL1C NSMCE2 NSRP1 NTAN1 NUBP2 NUDT13 NUMA1 OBSCN OBSL1 OCRL OPA1 OSBPL2 OSBPL6 OSBPL9 PABIR2 PABPC4 PACRGL PACSIN2 PACSIN3 PALLD PANK1 PARD3 PARVB PATJ PATZ1 PCMTD1 PCNX1 PCYT2 PDE2A PDE4DIP PDLIM3 PDLIM5 PDLIM7 PDP1 PDPR PEX1 PEX2 PFKFB1 PFKFB3 PGPEP1L PHF1 PHF21A PHKA1 PHKA2 PHKB PHLDB1 PHLDB2 PHOSPHO1 PHTF2 PHYHD1 PHYKPL PI4KB PICALM PIGX PIKFYVE PILRB PIP5K1A PITPNM2 PKM PKP4 PLA2G6 PLAGL1 PLD3 PLPP1 PLSCR1 PMS1 PNPLA8 POLDIP3 POLE POLL PPA2 PPARA PPCDC PPFIA1 PPFIBP1 PPHLN1 PPIL3 PPIP5K1 PPM1A PPM1K PPP1R12A PPP1R12B PPP1R9A PPP2R3C PPP3CB PPP3CC PPP6R3 PREPL PRKAB2 PRKAG1 PROSER1 PRPF40A PSME3IP1 PTCH1 PTPN4 PTPRG PTPRK PTPRM PTPRS PXN R3HCC1L R3HDM1 R3HDM2 RAB11FIP5 RAB30 RAB6A RABGAP1 RALGAPA2 RAPGEF1 RAPH1 RBFOX1 RBIS RBSN RECK REPS1 RHNO1 RHOT1 RIDA RILPL1 RNASEH2B RNF14 RNF146 RNF181 RNF19A RNF34 RNF7 RNPS1 ROBO1 ROCK1 RPP38 RPRD2 RPS24 RPS6KB1 RREB1 RRP8 RUBCN RUFY3 RUNX1 RWDD1 RYR1 RYR3 SAMD4A SCRIB SEC11A SEC16B SEC24B SEC24C SEC31A SEC31B SECISBP2 SELENON SEMA4D SEMA6C SENP5 SEPTIN11 SEPTIN2 SETD4 SETD5 SFXN2 SGSM2 SHF SIDT2 SIPA1L1 SIRT2 SKA2 SLAIN1 SLAIN2 SLC12A2 SLC12A7 SLC15A4 SLC22A5 SLC25A13 SLC25A17 SLC25A33 SLC29A1 SLC2A11 SLC2A8 SLC35B3 SLC35F5 SLC36A2 SLC38A6 SLC41A3 SLC44A2 SLC47A1 SLC4A7 SLC50A1 SLC66A2 SLC8A3 SLC9A7 SLFN11 SLIT2 SLK SLMAP SMARCA2 SMARCA4 SMG5 SMG7 SMPDL3A SMYD1 SNAPC5 SNX1 SNX14 SOCS7 SORBS1 SORBS2 SOS1 SP110 SP140L SPAG9 SPATS2 SPATS2L SPEG SPOP SPTAN1 SRCAP SRGAP3 SRRM2 SSBP3 SSH1 SSH2 ST3GAL2 ST3GAL3 ST6GALNAC2 ST7 STAC3 STAG2 STAU2 STING1 STK40 STRN4 STYXL1 SUGP2 SUN1 SUPT20H SVIL SYNE1 SYNJ1 SYNRG SYPL2 TAB2 TACC2 TAF12 TAPT1 TARBP1 TARS2 TASOR2 TBC1D14 TBC1D15 TBC1D23 TBC1D24 TBC1D25 TBC1D4 TBC1D5 TBCE TEAD3 TECR TENT2 TEP1 TFDP1 THAP6 THBS3 THOC5 THRB THTPA TIAL1 TINF2 TJAP1 TLE4 TM2D1 TMC6 TMCC1 TMEM11 TMEM126A TMEM126B TMEM165 TMEM167B TMEM218 TMEM245 TMEM260 TMEM63B TMEM70 TMEM94 TMOD4 TMTC1 TMTC4 TNIK TNK2 TNNT1 TNNT3 TNRC6A TOM1L2 TPD52L1 TPD52L2 TRA2A TRAPPC10 TRDN TRIM16 TRIM55 TRMT1 TRMT11 TRMT2A TRNT1 TRO TRPC1 TSC2 TSC22D2 TTC13 TTC17 TTC7B TTN TUG1 TUT4 TXNL1 TXNL4A TXNRD1 TYW1B UBE2D3 UBR4 UBXN2A UCKL1 UMAD1 UNC13B UPF3A USP10 USP25 USP47 USP54 VEGFA VPS13D VPS26C VPS39 VPS72 WARS1 WASHC2A WASHC2C WDR11 WDR20 WDR27 WDR45 WDR53 WDR59 WDR89 WDSUB1 WNK1 WNK2 XAF1 XIAP XPNPEP3 XPO4 XPO6 XPR1 XRRA1 YBX3 YEATS2 YTHDC2 YTHDF3 YWHAB YWHAE ZBTB20 ZC3H11A ZCCHC10 ZCCHC9 ZDHHC16 ZFAND4 ZFAT ZFYVE21 ZMIZ1 ZMYND11 ZNF138 ZNF195 ZNF232 ZNF25 ZNF274 ZNF280D ZNF287 ZNF3 ZNF322 ZNF383 ZNF385D ZNF43 ZNF438 ZNF468 ZNF517 ZNF519 ZNF532 ZNF566 ZNF569 ZNF592 ZNF611 ZNF664 ZNF678 ZNF7 ZNF707 ZNF772 ZNF780B ZNF875 ZNF91 ZNG1A ZNG1B ZSCAN32 ZZZ3

Column: supplemental_table8_ddac254.xlsx-Infant-geneSymbol
Caption: groups, these two populations possessed significant mis-splicing of over 1600 SE events (Fig. 4A, **Supplementary Material, Table S8**)  Click here for additional data file
Genes (1034): AAAS AAMDC AASDH ABCA1 ABCB4 ABCB8 ABCC1 ABCC9 ABCD3 ABHD11 ABHD3 ABI2 ABI3BP ABLIM1 ABLIM2 ACOT11 ACOT9 ACSS2 ACTN1 ACTN4 ACTR3B ACYP2 ADAM15 ADAM22 ADAMTS13 ADARB1 ADCK1 ADCY4 ADGRB2 ADGRD1 ADGRL2 ADGRL3 ADHFE1 ADIPOR1 ADPRH AFAP1 AFG1L AGAP1 AGAP3 AGBL1 AGBL3 AGRN AIMP1 AK2 AK9 AKAP11 AKAP13 AKR1E2 AKT1 ALAS1 ALDOA ALPK3 AMBRA1 ANAPC16 ANGEL2 ANGPTL1 ANK2 ANK3 ANKAR ANKHD1 ANKMY1 ANKRD10 ANKRD23 ANKRD36C ANKRD37 ANKRD6 ANKRD9 ANKS1A ANO10 AOPEP AP1B1 AP1G1 AP2A1 AP4M1 APBB2 APBB3 APEH ARB2A ARFGAP1 ARFGAP2 ARHGAP17 ARHGAP28 ARHGAP39 ARHGEF10L ARHGEF11 ARHGEF40 ARHGEF6 ARHGEF7 ARHGEF9 ARID1B ARL16 ARMC10 ARMCX4 ARPP19 ARPP21 ARVCF ASB11 ASB15 ASB8 ASCC1 ASL ASPH ATAD2B ATAD3B ATG13 ATG7 ATL3 ATP11A ATP2A1 ATP6V1H ATRIP ATXN2 ATXN7L2 B3GALNT1 BARD1 BAZ2B BBC3 BCL2L11 BCL9L BCLAF3 BEST3 BICD1 BIN1 BIRC6 BKGD BOD1 BRAF BRD8 BTBD8 C10orf143 C1QTNF1 C1orf162 C1orf167 C21orf58 C2CD5 C6orf163 CAB39L CACNA1S CACNA2D1 CACNB1 CAD CADPS2 CALD1 CALU CAMK2A CAMK2B CAMK2G CAMKMT CAMSAP1 CAMTA2 CAPN3 CAPN7 CAPS2 CAPZB CARM1 CARS2 CASP10 CASP6 CAST CATSPERE CCDC136 CCDC85A CCM2 CCNY CCPG1 CD209 CD36 CD40 CD47 CD59 CD99 CD99L2 CDC42BPA CDC42SE1 CDH23 CDIN1 CDK11B CDK5RAP1 CDK5RAP2 CEACAM19 CECR2 CELF1 CEP192 CEP295 CEP57L1 CERS5 CFAP44 CFL2 CHCHD5 CHFR CHID1 CHTF8 CLASP1 CLCN1 CLCN2 CLEC16A CLEC1A CLHC1 CLIP1 CLN6 CLSTN1 CLTB CLTCL1 CMKLR1 CNEP1R1 COA1 COA8 COBL COBLL1 COL11A2 COL16A1 COL19A1 COL4A3 COPS5 COPZ2 CREBBP CREM CRTC1 CRTC2 CRYBG3 CSGALNACT1 CSNK1D CSNK1G1 CSPP1 CSTF2 CTBP2 CTC1 CTDSPL2 CTNNB1 CTNND1 CUTC CUX1 CYB561D2 CYTH4 DAG1 DAPK2 DAZAP1 DBF4B DCAF6 DCN DCUN1D2 DDHD1 DDR1 DEF8 DELE1 DEMA1 DENND10 DENND4C DGKH DGLUCY DHRS11 DHX30 DHX35 DHX40 DIAPH1 DICER1 DIP2A DIP2C DLG1 DLGAP4 DMD DMTF1 DMXL2 DNAAF5 DNAH1 DNAJC7 DNM1L DNM2 DOCK9 DPH5 DRC8 DTNA DYRK1A DYRK1B ECHDC2 ECSIT EED EEF1D EEF2K EEF2KMT EGF EI24 EIF4E2 EIF4G1 ELL2 ELN ELOF1 EML6 EMSY ENGASE ENOX1 ENPP1 ENTPD6 EP400 EPB41 EPB41L2 EPG5 EPN2 EPS15 ERBIN ERC1 ERCC8 ERLEC1 EVI5 EXD3 EXOC7 EYA3 FAM114A1 FAM135A FAM13C FAM149B1 FAM221A FAM227B FAM228B FAM3A FAS FBF1 FBXL22 FBXL3 FBXO31 FBXO36 FBXW11 FCSK FERMT2 FEZ2 FGD4 FGF1 FGFR1 FGGY FHOD3 FILIP1 FIP1L1 FLNA FLRT2 FLYWCH1 FMNL3 FN1 FNIP2 FOXN3 FOXP2 FOXRED2 FRY FSD1L FSD2 G6PC3 GABPB1 GADL1 GAPVD1 GARNL3 GATAD2A GBP3 GCFC2 GCOM1 GDAP2 GET1-SH3BGR GFPT1 GGA1 GHR GID4 GINS3 GLA GLIS3 GLMN GLMP GLS GLT1D1 GLYR1 GNAS GOLGA2 GOLGA4 GOLT1B GON4L GORASP2 GPR155 GPRASP1 GRAMD2B GREB1L GRIP2 GSDMB GSE1 GSN GSTZ1 GTF2A2 GTF3A GTPBP8 GUF1 HACD1 HAUS7 HCFC1R1 HDAC10 HDAC6 HEATR6 HECTD1 HERC1 HERPUD2 HFM1 HIPK3 HJV HMGCL HMGN1 HNRNPM HOOK3 HP1BP3 HPS1 HSF2 HSF4 IDS IFT38 IFT81 IGSF3 IKZF2 IL15 IL17RC IL32 IL4R IMMP1L IMPDH2 INF2 INIP INO80C INPP1 INPP5F INSR INTS10 INTS8 IP6K2 IQCE IQSEC1 IRAG1 ISOC2 ITGA4 ITGA7 ITGB1BP2 ITGB4 IWS1 JAG2 JMJD7-PLA2G4B JUP KANSL1 KATNA1 KCND3 KCNQ4 KCNQ5 KCTD20 KDM6A KIAA1191 KIDINS220 KIF13A KIF13B KIF1B KLC1 KLHDC1 KLHL2 KLHL20 KLHL23 KLHL24 KLHL3 KRABD4 KSR1 KTN1 KYAT1 L2HGDH L3MBTL2 LAMA2 LARP1B LARP4 LDB3 LETMD1 LGI4 LIMA1 LMO7 LONRF3 LPIN1 LPP LRCH3 LRRC14 LRRC28 LRRC7 LRRFIP1 LRRFIP2 LTAP1 LYRM1 LYRM2 LYSMD4 MACF1 MADD MAGIX MAIP1 MAN1B1 MAN2A2 MANBA MAP2 MAP2K5 MAP2K7 MAP3K4 MAP4 MAP4K2 MAP4K4 MAPK12 MAPK8IP3 MAPK9 MAPKAP1 MAPKAPK5 MAPT MARK1 MARK2 MARK3 MBD1 MBD5 MBNL1 MBNL2 MBNL3 MCEE MEAF6 MEAK7 MECR MEF2C MEGF10 MEGF8 METTL15 METTL25 METTL26 MFF MFSD8 MGA MGRN1 MICAL3 MINDY3 MIOS MIPOL1 MLF1 MLIP MLLT10 MLLT6 MLST8 MMS19 MOK MOV10 MPHOSPH9 MROH1 MRPL19 MSANTD2 MSANTD3 MSI2 MTERF2 MTERF4 MTMR1 MTMR12 MTO1 MTSS1 MTSS2 MTX2 MVK MXRA7 MYBPC1 MYCBP2 MYH10 MYH11 MYH14 MYLK MYO15B MYO18A MYO5A MYO9A MYOM1 MYOT MYPN N4BP2 NAA16 NADK2 NAP1L4 NARS2 NASP NAV3 NBN NBPF8 NCAM1 NCAPD3 NCAPG2 NCOA5 NCOR2 NDRG2 NDUFAF7 NDUFC1 NDUFS7 NDUFV3 NEB NECAP2 NEDD4 NEDD4L NETO2 NF1 NFASC NFE2L1 NFIX NISCH NOXA1 NPIPB4 NPNT NPRL3 NPTN NQO2 NR1H3 NR2C1 NRAP NSD2 NSRP1 NSUN6 NT5C2 NT5C3B NUDT13 NUMA1 OAZ3 OBSCN OBSL1 OFD1 OPA1 OSBPL2 OSBPL6 OSBPL9 OTOF PABIR2 PABPC4 PACRGL PACSIN2 PAICS PALLD PALM PALM2AKAP2 PAPOLA PATZ1 PCBP2 PCDH7 PCNX1 PCYT2 PDE11A PDE8A PDHA1 PDLIM3 PDLIM5 PDLIM7 PDP1 PDPR PFKFB1 PFKFB3 PFKFB4 PGAP2 PGAP3 PGS1 PHACTR2 PHKA1 PHKA2 PHKB PHLDB1 PHLDB2 PHOSPHO1 PHTF2 PHYHD1 PIGC PIGG PIK3CB PIKFYVE PIP5K1A PIWIL4 PKM PKP4 PLA2G6 PLD3 PLEC PLEKHA7 PLK3 PLPP1 PLXNC1 PMF1 PMS1 PMS2 PNPLA8 PNPT1 POLR1D POPDC2 POSTN PPARA PPCDC PPFIA1 PPFIBP1 PPHLN1 PPIL3 PPIP5K1 PPP1R12A PPP1R12B PPP1R7 PPP1R9A PPP3CB PPP3CC PPP6R2 PPT1 PRDM5 PREPL PRIMPOL PRKAA1 PRKAG1 PRKD1 PRKG1 PROSER1 PRPF40A PRRC2C PSAP PSMG4 PTCH1 PTDSS2 PTK2 PTPN4 PTPRD PTPRF PTPRG PTPRK PTPRM PTPRS PUS7L PWWP2A PXN QTMAN R3HDM1 RAB6A RAD51D RALGAPA2 RANGRF RAPGEF1 RBBP6 RBFOX1 RBIS RBM23 RCOR3 REV1 RFT1 RFX2 RFX3 RGS14 RHBDD1 RHOT2 RIDA RILPL1 RMDN1 RNASEH2B RNF121 RNF150 RNF181 RNF207 RNF217 RNPS1 ROCK1 RPAIN RPRD1A RPS24 RPS6KB1 RPS6KB2 RPS6KC1 RREB1 RRP8 RUNX1T1 RYR1 RYR3 S100A13 SAMD4A SANBR SCART1 SCRIB SEC14L1 SEC24B SEC24C SEC31A SEC61A2 SECISBP2 SEMA3F SEMA6C SENP1 SENP5 SEPTIN11 SEPTIN2 SERP2 SETDB2 SFXN2 SH3PXD2A SH3YL1 SHF SIN3B SIPA1L1 SIRT2 SLAIN1 SLAIN2 SLC15A2 SLC25A13 SLC25A17 SLC25A36 SLC27A1 SLC29A1 SLC2A8 SLC35B3 SLC38A9 SLC43A1 SLC44A2 SLC4A7 SLC66A2 SLC6A1 SLC7A2 SLC8A3 SLC9A7 SLFN11 SMARCA2 SMARCA4 SMG7 SMPDL3A SMYD1 SNAP23 SOBP SOCS7 SORBS1 SORBS2 SOS1 SP110 SP2 SPAG9 SPATA7 SPATS2 SPATS2L SPG7 SPIN3 SPOP SPTAN1 SRCAP SRRM1 SRRM2 SSBP3 SSH2 ST3GAL3 ST7 ST7L STAMBP STAU2 STK25 STK40 STRADA STRN4 STX16 STX3 SUGP2 SULT1C4 SUN1 SUPV3L1 SVIL SYNE1 SYPL2 SYTL2 SYTL3 TAB2 TACC1 TACC2 TAF6 TANGO2 TASOR2 TATDN1 TBC1D1 TBC1D14 TBC1D15 TBC1D23 TBC1D24 TBC1D31 TBC1D4 TBC1D5 TBCE TBCK TCF12 TCF4 TCP11L2 TDRD3 TEAD1 TEAD2 TEAD4 TENM1 TFDP1 THAP3 THAP6 THBS3 THOC5 THRAP3 THRB THSD7B TJAP1 TJP1 TLE1 TM7SF3 TMBIM4 TMCC1 TMEM11 TMEM116 TMEM126B TMEM143 TMEM14B TMEM183A TMEM184B TMEM260 TMEM39A TMEM63B TMEM87B TMOD4 TMTC1 TNIK TNK2 TNNI2 TNNT2 TNNT3 TNRC6A TOM1L2 TP53INP1 TPD52L1 TPD52L2 TPK1 TPRA1 TRAK1 TRDN TRERF1 TRIM55 TRIP10 TRIP12 TRMT11 TRMT2A TRMT61B TRPT1 TRPV1 TSC2 TSC22D2 TSEN2 TSPOAP1 TTC7B TTF1 TTN TUBGCP4 TVP23C-CDRT4 TXNL1 TXNL4A TYW1 U2AF1L4 UBA1 UBA3 UBE2D3 UBE2W UBE3D UBFD1 UBP1 UBR4 UGP2 UGT3A1 ULK4 UNC13B UQCC1 UQCRH USP24 USP25 USP28 USP40 USP42 USP47 USP53 USP54 VCPKMT VEGFA VEZT VILL VLDLR VPS13B VPS13D VPS26C VPS39 VPS72 VWA5A WARS1 WDFY2 WDFY3 WDR20 WDR59 WDSUB1 WNK1 WNT11 YBEY YBX3 YIPF1 YWHAE YY1AP1 ZBED8 ZBTB37 ZBTB38 ZCCHC4 ZDBF2 ZDHHC17 ZFAND5 ZFAT ZFYVE21 ZFYVE9 ZMYND12 ZNF121 ZNF133 ZNF138 ZNF141 ZNF142 ZNF195 ZNF248 ZNF250 ZNF266 ZNF28 ZNF334 ZNF383 ZNF395 ZNF410 ZNF415 ZNF438 ZNF441 ZNF519 ZNF530 ZNF532 ZNF550 ZNF554 ZNF559-ZNF177 ZNF589 ZNF615 ZNF628 ZNF655 ZNF711 ZNF75A ZNF772 ZNF786 ZNF814 ZNF875 ZNG1E ZUP1

Column: supplemental_table8_ddac254.xlsx-Infant-GeneID
Caption: groups, these two populations possessed significant mis-splicing of over 1600 SE events (Fig. 4A, **Supplementary Material, Table S8**)  Click here for additional data file
Genes (1032): AAAS AAMDC AASDH ABCA1 ABCB4 ABCB8 ABCC1 ABCC9 ABCD3 ABHD11 ABHD3 ABI2 ABI3BP ABLIM1 ABLIM2 ACOT11 ACOT9 ACSS2 ACTN1 ACTN4 ACTR3B ACYP2 ADAM15 ADAM22 ADAMTS13 ADARB1 ADCK1 ADCY4 ADGRB2 ADGRD1 ADGRL2 ADGRL3 ADHFE1 ADIPOR1 ADPRH AFAP1 AFG1L AGAP1 AGAP3 AGBL1 AGBL3 AGRN AIMP1 AK2 AK9 AKAP11 AKAP13 AKR1E2 AKT1 ALAS1 ALDOA ALPK3 AMBRA1 ANAPC16 ANGEL2 ANGPTL1 ANK2 ANK3 ANKAR ANKHD1 ANKMY1 ANKRD10 ANKRD23 ANKRD36C ANKRD37 ANKRD6 ANKRD9 ANKS1A ANO10 AOPEP AP1B1 AP1G1 AP2A1 AP4M1 APBB2 APBB3 APEH ARB2A ARFGAP1 ARFGAP2 ARHGAP17 ARHGAP28 ARHGAP39 ARHGEF10L ARHGEF11 ARHGEF40 ARHGEF6 ARHGEF7 ARHGEF9 ARID1B ARL16 ARMC10 ARMCX4 ARPP19 ARPP21 ARVCF ASB11 ASB15 ASB8 ASCC1 ASL ASPH ATAD2B ATAD3B ATG13 ATG7 ATL3 ATP11A ATP2A1 ATP6V1H ATRIP ATXN2 ATXN7L2 B3GALNT1 BARD1 BAZ2B BBC3 BCL2L11 BCL9L BCLAF3 BEST3 BICD1 BIN1 BIRC6 BKGD BOD1 BRAF BRD8 BTBD8 C10orf143 C1QTNF1 C1orf162 C1orf167 C21orf58 C2CD5 C6orf163 CAB39L CACNA1S CACNA2D1 CACNB1 CAD CADPS2 CALD1 CALU CAMK2A CAMK2B CAMK2G CAMKMT CAMSAP1 CAMTA2 CAPN3 CAPN7 CAPS2 CAPZB CARM1 CARS2 CASP10 CASP6 CAST CATSPERE CCDC136 CCDC85A CCM2 CCNY CCPG1 CD209 CD36 CD40 CD47 CD59 CD99 CD99L2 CDC42BPA CDC42SE1 CDH23 CDIN1 CDK11B CDK5RAP1 CDK5RAP2 CEACAM19 CECR2 CELF1 CEP192 CEP295 CEP57L1 CERS5 CFAP44 CFL2 CHCHD5 CHFR CHID1 CHTF8 CLASP1 CLCN1 CLCN2 CLEC16A CLEC1A CLHC1 CLIP1 CLN6 CLSTN1 CLTB CLTCL1 CMKLR1 CNEP1R1 COA1 COA8 COBL COBLL1 COL11A2 COL16A1 COL19A1 COL4A3 COPS5 COPZ2 CREBBP CREM CRTC1 CRTC2 CRYBG3 CSGALNACT1 CSNK1D CSNK1G1 CSPP1 CSTF2 CTBP2 CTC1 CTDSPL2 CTNNB1 CTNND1 CUTC CUX1 CYB561D2 CYTH4 DAG1 DAPK2 DAZAP1 DBF4B DCAF6 DCN DCUN1D2 DDHD1 DDR1 DEF8 DELE1 DEMA1 DENND10 DENND4C DGKH DGLUCY DHRS11 DHX30 DHX35 DHX40 DIAPH1 DICER1 DIP2A DIP2C DLG1 DLGAP4 DMD DMTF1 DMXL2 DNAAF5 DNAH1 DNAJC7 DNM1L DNM2 DOCK9 DPH5 DRC8 DTNA DYRK1A DYRK1B ECHDC2 ECSIT EED EEF1D EEF2K EEF2KMT EGF EI24 EIF4E2 EIF4G1 ELL2 ELN ELOF1 EML6 EMSY ENGASE ENOX1 ENPP1 ENTPD6 EP400 EPB41 EPB41L2 EPG5 EPN2 EPS15 ERBIN ERC1 ERCC8 ERLEC1 EVI5 EXD3 EXOC7 EYA3 FAM114A1 FAM135A FAM13C FAM149B1 FAM221A FAM227B FAM228B FAM3A FAS FBF1 FBXL22 FBXL3 FBXO31 FBXO36 FBXW11 FCSK FERMT2 FEZ2 FGD4 FGF1 FGFR1 FGGY FHOD3 FILIP1 FIP1L1 FLNA FLRT2 FLYWCH1 FMNL3 FN1 FNIP2 FOXN3 FOXP2 FOXRED2 FRY FSD1L FSD2 G6PC3 GABPB1 GADL1 GAPVD1 GARNL3 GATAD2A GBP3 GCFC2 GCOM1 GDAP2 GET1-SH3BGR GFPT1 GGA1 GHR GID4 GINS3 GLA GLIS3 GLMN GLMP GLS GLT1D1 GLYR1 GNAS GOLGA2 GOLGA4 GOLT1B GON4L GORASP2 GPR155 GPRASP1 GRAMD2B GREB1L GRIP2 GSDMB GSE1 GSN GSTZ1 GTF2A2 GTF3A GTPBP8 GUF1 HACD1 HAUS7 HCFC1R1 HDAC10 HDAC6 HEATR6 HECTD1 HERC1 HERPUD2 HFM1 HIPK3 HJV HMGCL HMGN1 HNRNPM HOOK3 HP1BP3 HPS1 HSF2 HSF4 IDS IFT38 IFT81 IGSF3 IKZF2 IL15 IL17RC IL32 IL4R IMMP1L IMPDH2 INF2 INIP INO80C INPP1 INPP5F INSR INTS10 INTS8 IP6K2 IQCE IQSEC1 IRAG1 ISOC2 ITGA4 ITGA7 ITGB1BP2 ITGB4 IWS1 JAG2 JMJD7-PLA2G4B JUP KANSL1 KATNA1 KCND3 KCNQ4 KCNQ5 KCTD20 KDM6A KIAA1191 KIDINS220 KIF13A KIF13B KIF1B KLC1 KLHDC1 KLHL2 KLHL20 KLHL24 KLHL3 KRABD4 KSR1 KTN1 KYAT1 L2HGDH L3MBTL2 LAMA2 LARP1B LARP4 LDB3 LETMD1 LGI4 LIMA1 LMO7 LONRF3 LPIN1 LPP LRCH3 LRRC14 LRRC28 LRRC7 LRRFIP1 LRRFIP2 LTAP1 LYRM1 LYRM2 LYSMD4 MACF1 MADD MAGIX MAIP1 MAN1B1 MAN2A2 MANBA MAP2 MAP2K5 MAP2K7 MAP3K4 MAP4 MAP4K2 MAP4K4 MAPK12 MAPK8IP3 MAPK9 MAPKAP1 MAPKAPK5 MAPT MARK1 MARK2 MARK3 MBD1 MBD5 MBNL1 MBNL2 MBNL3 MCEE MEAF6 MEAK7 MECR MEF2C MEGF10 MEGF8 METTL15 METTL25 METTL26 MFF MFSD8 MGA MGRN1 MICAL3 MINDY3 MIOS MIPOL1 MLF1 MLIP MLLT10 MLLT6 MLST8 MMS19 MOK MOV10 MPHOSPH9 MROH1 MRPL19 MSANTD2 MSANTD3 MSI2 MTERF2 MTERF4 MTMR1 MTMR12 MTO1 MTSS1 MTSS2 MTX2 MVK MXRA7 MYBPC1 MYCBP2 MYH10 MYH11 MYH14 MYLK MYO15B MYO18A MYO5A MYO9A MYOM1 MYOT MYPN N4BP2 NAA16 NADK2 NAP1L4 NARS2 NASP NAV3 NBN NBPF8 NCAM1 NCAPD3 NCAPG2 NCOA5 NCOR2 NDRG2 NDUFAF7 NDUFC1 NDUFS7 NDUFV3 NEB NECAP2 NEDD4 NEDD4L NETO2 NF1 NFASC NFE2L1 NFIX NISCH NOXA1 NPIPB4 NPNT NPRL3 NPTN NQO2 NR1H3 NR2C1 NRAP NSD2 NSRP1 NSUN6 NT5C2 NT5C3B NUDT13 NUMA1 OAZ3 OBSCN OBSL1 OFD1 OPA1 OSBPL2 OSBPL6 OSBPL9 OTOF PABIR2 PABPC4 PACRGL PACSIN2 PAICS PALLD PALM PALM2AKAP2 PAPOLA PATZ1 PCBP2 PCDH7 PCNX1 PCYT2 PDE8A PDHA1 PDLIM3 PDLIM5 PDLIM7 PDP1 PDPR PFKFB1 PFKFB3 PFKFB4 PGAP2 PGAP3 PGS1 PHACTR2 PHKA1 PHKA2 PHKB PHLDB1 PHLDB2 PHOSPHO1 PHTF2 PHYHD1 PIGC PIGG PIK3CB PIKFYVE PIP5K1A PIWIL4 PKM PKP4 PLA2G6 PLD3 PLEC PLEKHA7 PLK3 PLPP1 PLXNC1 PMF1 PMS1 PNPLA8 PNPT1 POLR1D POPDC2 POSTN PPARA PPCDC PPFIA1 PPFIBP1 PPHLN1 PPIL3 PPIP5K1 PPP1R12A PPP1R12B PPP1R7 PPP1R9A PPP3CB PPP3CC PPP6R2 PPT1 PRDM5 PREPL PRIMPOL PRKAA1 PRKAG1 PRKD1 PRKG1 PROSER1 PRPF40A PRRC2C PSAP PSMG4 PTCH1 PTDSS2 PTK2 PTPN4 PTPRD PTPRF PTPRG PTPRK PTPRM PTPRS PUS7L PWWP2A PXN QTMAN R3HDM1 RAB6A RAD51D RALGAPA2 RANGRF RAPGEF1 RBBP6 RBFOX1 RBIS RBM23 RCOR3 REV1 RFT1 RFX2 RFX3 RGS14 RHBDD1 RHOT2 RIDA RILPL1 RMDN1 RNASEH2B RNF121 RNF150 RNF181 RNF207 RNF217 RNPS1 ROCK1 RPAIN RPRD1A RPS24 RPS6KB1 RPS6KB2 RPS6KC1 RREB1 RRP8 RUNX1T1 RYR1 RYR3 S100A13 SAMD4A SANBR SCART1 SCRIB SEC14L1 SEC24B SEC24C SEC31A SEC61A2 SECISBP2 SEMA3F SEMA6C SENP1 SENP5 SEPTIN11 SEPTIN2 SERP2 SETDB2 SFXN2 SH3PXD2A SH3YL1 SHF SIN3B SIPA1L1 SIRT2 SLAIN1 SLAIN2 SLC15A2 SLC25A13 SLC25A17 SLC25A36 SLC27A1 SLC29A1 SLC2A8 SLC35B3 SLC38A9 SLC43A1 SLC44A2 SLC4A7 SLC66A2 SLC6A1 SLC7A2 SLC8A3 SLC9A7 SLFN11 SMARCA2 SMARCA4 SMG7 SMPDL3A SMYD1 SNAP23 SOBP SOCS7 SORBS1 SORBS2 SOS1 SP110 SP2 SPAG9 SPATA7 SPATS2 SPATS2L SPG7 SPIN3 SPOP SPTAN1 SRCAP SRRM1 SRRM2 SSBP3 SSH2 ST3GAL3 ST7 ST7L STAMBP STAU2 STK25 STK40 STRADA STRN4 STX16 STX3 SUGP2 SULT1C4 SUN1 SUPV3L1 SVIL SYNE1 SYPL2 SYTL2 SYTL3 TAB2 TACC1 TACC2 TAF6 TANGO2 TASOR2 TATDN1 TBC1D1 TBC1D14 TBC1D15 TBC1D23 TBC1D24 TBC1D31 TBC1D4 TBC1D5 TBCE TBCK TCF12 TCF4 TCP11L2 TDRD3 TEAD1 TEAD2 TEAD4 TENM1 TFDP1 THAP3 THAP6 THBS3 THOC5 THRAP3 THRB THSD7B TJAP1 TJP1 TLE1 TM7SF3 TMBIM4 TMCC1 TMEM11 TMEM116 TMEM126B TMEM143 TMEM14B TMEM183A TMEM184B TMEM260 TMEM39A TMEM63B TMEM87B TMOD4 TMTC1 TNIK TNK2 TNNI2 TNNT2 TNNT3 TNRC6A TOM1L2 TP53INP1 TPD52L1 TPD52L2 TPK1 TPRA1 TRAK1 TRDN TRERF1 TRIM55 TRIP10 TRIP12 TRMT11 TRMT2A TRMT61B TRPT1 TRPV1 TSC2 TSC22D2 TSEN2 TSPOAP1 TTC7B TTF1 TTN TUBGCP4 TVP23C-CDRT4 TXNL1 TXNL4A TYW1 U2AF1L4 UBA1 UBA3 UBE2D3 UBE2W UBE3D UBFD1 UBP1 UBR4 UGP2 UGT3A1 ULK4 UNC13B UQCC1 UQCRH USP24 USP25 USP28 USP40 USP42 USP47 USP53 USP54 VCPKMT VEGFA VEZT VILL VLDLR VPS13B VPS13D VPS26C VPS39 VPS72 VWA5A WARS1 WDFY2 WDFY3 WDR20 WDR59 WDSUB1 WNK1 WNT11 YBEY YBX3 YIPF1 YWHAE YY1AP1 ZBED8 ZBTB37 ZBTB38 ZCCHC4 ZDBF2 ZDHHC17 ZFAND5 ZFAT ZFYVE21 ZFYVE9 ZMYND12 ZNF121 ZNF133 ZNF138 ZNF141 ZNF142 ZNF195 ZNF248 ZNF250 ZNF266 ZNF28 ZNF334 ZNF383 ZNF395 ZNF410 ZNF415 ZNF438 ZNF441 ZNF519 ZNF530 ZNF532 ZNF550 ZNF554 ZNF559-ZNF177 ZNF589 ZNF615 ZNF628 ZNF655 ZNF711 ZNF75A ZNF772 ZNF786 ZNF814 ZNF875 ZNG1E ZUP1 ZZZ3
